Gene lists read by software from the paper's tables and supplementary files (Rummagene). Names were converted to human gene symbols, whatever the organism studied; row order is not kept.

Genes (7): ATP5PF, F2, F3, F5, F7, F8, F9
Column: main.nxml-Table_8-Activity

Paper: PMC12284543
